Paper: PMC13543295
Source: Rummagene, which extracts columns of genes from supplementary tables. Genes are given as human symbols even where the study used another organism, and not in the table's order.

Column: v1.xml-TABLE_4-Compound
Genes (8): C12orf57, C2, C3, C4A, C5, C6, C7, C9
